Paper: PMC8834585
Gene lists read by software from the paper's tables and supplementary files (Rummagene). Names were converted to human gene symbols, whatever the organism studied; row order is not kept.

Column: cells-11-00422.nxml--Abbreviation
Caption: B (CPB1), CASP-3, SELP, GP6, PDGF subunit A, TLT-2, and von Willebrand factor (vWF) (**Table 3**)  Odds ratios of the Z-scores of the biomarkers selected by the elastic net regressionCPB1CASP3SELPGP6PDGFsubunitATLT-2vWF
Genes (73): AZU1, KLK6, SELE, TNFRSF1B, PI3, SELP, IL1R1, AXL, MEPE, TNFRSF14, ITGB2, MPO, CCL16, CPA1, SFTPD, MMP3, IGFBP1, TNFSF13B, COL1A1, TRRAP, PON3, CHI3L1, IL17RA, CASP3, GP6, ICAM2, MMP2, TNFRSF1A, PLAUR, PGLYRP1, TREML2, CSTB, SPON1, LTBR, GDF15, TNFRSF10C, ANPEP, GRN, PRTN3, EPHB4, CXCL16, RARRES2, CD93, ALCAM, CCL15, IL6R, MB, HSPG2, CTSZ, SPP1, CCL24, SCGB3A2, DLK1, MMP9, EGFR, CDH5, TFPI, TIMP4, TNFRSF11B, IL1R2, TFF3, PECAM1, CD163, IGFBP7, CTSD, FAS, FABP4, PCSK9, CNTN1, CHIT1, CCL2, CPB1, RETN

Column: cells-11-00422.nxml--Biomarker
Genes (5): SELP, CASP3, GP6, CPB1, TREML2
